Paper: PMC5736314
Gene lists read by software from the paper's tables and supplementary files (Rummagene). Names were converted to human gene symbols, whatever the organism studied; row order is not kept.

Column: v1.xml-Table_2-Symbol
Genes (17): JUND, DDIT3, BRAF, XBP1, HSPA4L, EGFR, JUN, TRIB3, HSPA1B, PPP1R15A, VCP, MAPK6, ADM2, JUNB, MYC, FOS, CEBPB
